Paper: PMC8651781
Gene lists read by software from the paper's tables and supplementary files (Rummagene). Names were converted to human gene symbols, whatever the organism studied; row order is not kept.

Column: 41598_2021_2903_MOESM1_ESM.xlsx-Blad1-Unnamed_2
Caption: samples of PT or BM. All mutations may be studied closely in Supplementary Table **S1**  Supplementary Table S1
Genes (9): RB1, TP53, PIK3CA, PTPN11, CDH1, MET, EGFR, PTEN, ATM

Column: 41598_2021_2903_MOESM1_ESM.xlsx-Blad1-Unnamed_5
Caption: samples of PT or BM. All mutations may be studied closely in Supplementary Table **S1**  Supplementary Table S1
Genes (7): HRAS, ABL1, PIK3CA, CDKN2A, APC, KRAS, TP53
